Source: Rummagene, which extracts columns of genes from supplementary tables. Genes are given as human symbols even where the study used another organism, and not in the table's order.

Genes (41): OFD1, USH2A, CNGA1, PCARE, RHO, RPGR, CERKL, POMGNT1, CEP290, CRB1, MYO7A, ADGRV1, MERTK, IQCB1, RPE65, RP2, PRPF31, RBP4, USH1C, PDE6B, HGSNAT, CNGB1, TULP1, SNRNP200, PRPH2, RP1, PCDH15, CDH23, IMPDH1, PDE6A, IFT140, PRPF8, EYS, RDH12, RP9, PRPF4, MAK, RLBP1, KLHL7, IMPG2, PRPF6
Column: iovs-62-2-13.nxml--Gene
Caption: of 335 different variants were identified (Supplementary Table S7), 147 of which were unpublished (**Table 1**)  List of the 147 New Variants Identified in This StudyADGRV1C2orf71CDH23CEP290CERKLCNGA1CNGB1CRB1EYSHGSNATIFT140IMPDH1IMPG2IQCB1KLHL7MAKMERTKMYO7AOFD1PCDH15PDE6APDE6BPOMGNT1PRPF31PRPF4PRPF6PRPF8PRPH2RBP4RDH12RHORLBP1RP1RP2RP9RPE65RPGRSNRNP200TULP1USH1CUSH2A

Genes (119): C1QTNF5, GUCY2D, CNGB1, ADAM9, CLN3, ZNF513, TMEM237, CLRN1, CFAP418, CDHR1, CEP290, SEMA4A, PDE6A, RPE65, ABCA4, BBS9, WDPCP, LCA5, ARL6, RGR, TOPORS, RPGRIP1L, RDH12, PRPF31, FSCN2, GUCA1A, PDE6C, UNC119, RHO, PROM1, BBS10, USH1G, TRIM32, TTPA, NPHP1, PRPF3, PRPH2, NRL, PCDH15, RP2, ATXN7, CA4, GUCA1B, PRCD, OAT, CHM, CERKL, DHDDS, OTX2, USH1C, CC2D2A, KCNJ13, RLBP1, PDZD7, SNRNP200, LRAT, CACNA2D4, CYP4V2, CRX, IMPG2, FLVCR1, RPGRIP1, BBS12, PITPNM3, CNGA1, IQCB1, FAM161A, BBS1, RP1, NR2E3, WHRN, PDE6B, TTC8, PEX7, CDH23, SPATA7, NPHP4, ROM1, RPGR, BBS2, RDH5, PEX1, MAK, BBS4, KLHL7, RD3, RP9, RBP4, TULP1, ADGRV1, RBP3, PANK2, PRPF6, MKS1, PRPF8, BEST1, OFD1, MKKS, MERTK, EYS, INVS, CABP4, GNPTG, SAG, AIPL1, PCARE, PAF1, LZTFL1, BBS5, RAX2, CRB1, BBS7, NPHP3, MYO7A, USH2A, PHYH, IDH3B, IMPDH1, PDE6G
Column: iovs-62-2-13_s001.xlsx-Table_S2-RP_USHER_2013-2014
Caption: multigene panel (used to test 267 samples between 2017 and 2019) is shown in **Supplementary Table S1**  Supplement 1

Genes (65): IDH3B, MERTK, BEST1, HARS1, GUCA1B, SNRNP200, PRPF6, PRPH2, RPGR, PDZD7, WHRN, IMPG2, CLRN1, ROM1, TTC8, RDH12, RPE65, IMPDH1, RP9, CFAP418, DHDDS, RHO, ADGRV1, ABHD12, RLBP1, CERKL, CIB2, NR2E3, TOPORS, RBP3, FSCN2, CNGA1, SAG, CA4, PDE6B, ABCA4, SEMA4A, EYS, USH1G, USH2A, PRPF3, CNGB1, PRPF8, MYO7A, RP1, FAM161A, CDH23, PDE6G, TULP1, PRCD, RGR, PCDH15, CRB1, LRAT, SPATA7, MAK, RP2, NRL, CRX, USH1C, PROM1, PRPF31, KLHL7, PCARE, ZNF513
Column: iovs-62-2-13_s001.xlsx-Table_S2-RP_USHER_2014-2015
Caption: multigene panel (used to test 267 samples between 2017 and 2019) is shown in **Supplementary Table S1**  Supplement 1

Genes (63): PDE6B, PRPF8, ADGRV1, SPATA7, PDE6A, NRL, RP9, ZNF513, RP2, PRPH2, CRX, PRCD, MYO7A, SAG, PCDH15, CLRN1, ABHD12, PRPF6, FAM161A, LRAT, CIB2, PRPF3, NR2E3, DHDDS, CNGA1, EYS, PRPF31, GUCA1B, RDH12, HARS1, KLHL7, CDH23, ROM1, IMPDH1, RHO, CERKL, RPGR, IMPG2, RLBP1, MERTK, PROM1, WHRN, USH2A, RBP3, SEMA4A, USH1G, SNRNP200, CA4, CRB1, IDH3B, TULP1, RPE65, CNGB1, RP1, ABCA4, MAK, PDE6G, USH1C, TOPORS, TTC8, FSCN2, RGR, BEST1
Column: iovs-62-2-13_s001.xlsx-Table_S2-RP_USHER_2015-2017
Caption: multigene panel (used to test 267 samples between 2017 and 2019) is shown in **Supplementary Table S1**  Supplement 1

Genes (82): PROM1, PRPF6, RDH12, MERTK, BBS2, HGSNAT, RP2, TULP1, MYO7A, PRPH2, NRL, CDHR1, IFT140, CIB2, SAG, NEK2, GUCA1B, SPATA7, PRPF31, PDE6A, ARL2BP, TOPORS, GUCY2D, CERKL, IMPDH1, HARS1, PDZD7, CRB1, PDE6G, SNRNP200, PRPF3, RPGR, BEST1, EYS, SLC7A14, PCARE, DHDDS, CNGA1, CNGB1, MAK, PRCD, KIZ, IMPG2, USH1C, SEMA4A, ARL6, RHO, USH1G, CLRN1, USH2A, KLHL7, RPE65, CRX, PRPF8, IFT172, ZNF513, AGBL5, CA4, POMGNT1, LRAT, TTC8, FAM161A, ZNF408, REEP6, PRPF4, RP1, RGR, IDH3B, WHRN, PCDH15, FSCN2, OFD1, RP9, NR2E3, PDE6B, RBP3, ROM1, CDH23, ABCA4, ARHGEF18, RLBP1, CFAP418
Column: iovs-62-2-13_s001.xlsx-Table_S2-RP_USHER_2017-2019
Caption: multigene panel (used to test 267 samples between 2017 and 2019) is shown in **Supplementary Table S1**  Supplement 1

Genes (16): RDH12, PRPF3, PRPF8, KLHL7, SNRNP200, RP1, RP9, PRPH2, RHO, PRPF31, PRPF4, PRPF6, NR2E3, IMPDH1, RP1L1, TOPORS
Column: iovs-62-2-13_s001.xlsx-Table_S3_AD-Gene
Caption: multigene panel (used to test 267 samples between 2017 and 2019) is shown in **Supplementary Table S1**  Supplement 1

Genes (27): CNGA1, IFT140, RLBP1, MAK, RDH12, POMGNT1, HGSNAT, FAM161A, KLHL7, PDE6A, RBP4, CNGB1, MERTK, CEP290, PCARE, IMPG2, CDHR1, EYS, PDE6B, SPATA7, RPE65, USH2A, TULP1, IQCB1, CERKL, CRB1, RP1
Column: iovs-62-2-13_s001.xlsx-Table_S4_AR-Gene
Caption: multigene panel (used to test 267 samples between 2017 and 2019) is shown in **Supplementary Table S1**  Supplement 1

Genes (7): ADGRV1, USH2A, USH1C, PCDH15, WHRN, MYO7A, CDH23
Column: iovs-62-2-13_s001.xlsx-Table_S5_Usher-Gene
Caption: multigene panel (used to test 267 samples between 2017 and 2019) is shown in **Supplementary Table S1**  Supplement 1

Genes (49): CRB1, PDE6B, HGSNAT, RP9, FAM161A, KLHL7, PRPF8, RP2, CERKL, RDH12, PRPF4, SNRNP200, CNGA1, USH1C, USH2A, TOPORS, IMPG2, RLBP1, NR2E3, RHO, EYS, RPE65, MAK, IQCB1, MYO7A, PDE6A, PRPF6, PRPH2, IFT140, RP1L1, ADGRV1, PCDH15, CDH23, CNGB1, CEP290, RBP4, MERTK, PCARE, RP1, PRPF3, PRPF31, WHRN, POMGNT1, IMPDH1, SPATA7, RPGR, CDHR1, TULP1, OFD1
Column: iovs-62-2-13_s001.xlsx-Table_S7-Gene
Caption: multigene panel (used to test 267 samples between 2017 and 2019) is shown in **Supplementary Table S1**  Supplement 1

Paper: PMC7884295
